Source: Rummagene, which extracts columns of genes from supplementary tables. Genes are given as human symbols even where the study used another organism, and not in the table's order.

Genes (202): ACKR3, AHDC1, AJUBA, AMER1, ANKZF1, AOPEP, APC2, ARHGAP29, ARHGEF10L, ARSJ, ATP1A2, ATP1A3, B3GNT5, BAHD1, BBC3, BDNF, CAVIN1, CCDC17, CCDC177, CCDC28A, CCN1, CHAC2, CHST4, CIRBP, CMPK2, COA7, COL6A1, COL6A2, COL9A3, CRB2, CREB3L4, CSF1, DCLRE1B, DDIT4L, DIRAS2, DISP3, DUSP7, EDN1, EIF1, EIF4EBP1, EN2, EPHA2, F3, FABP3, FAM110B, FAM171A2, FASN, FAXDC2, FBLN2, FBXO32, FGF18, FGF2, FLNA, FLRT3, FOXB1, GABRE, GBP3, GCNA, GNB3, H1-10, H2AC6, HARBI1, HAS3, HCCS, HES1, HEXIM1, HLA-E, HPCAL1, HSPG2, IER5, IFIT5, IGFBP3, IL1A, ING4, JCAD, JPH2, JUN, KBTBD8, KCNJ16, KCNJ2, KDM4B, KLHDC7A, LAMA5, LATS2, LGALSL, LIG4, LIN28A, LRATD1, LRATD2, LRRC4, LRRTM1, LSMEM1, LTBP4, LZTS1, MALT1, MAT2A, MCPH1, MIB2, MISO1, MKNK2, MRPS17, MTF2, MYCN, MYLIP, N4BP3, NABP1, NCOR2, NEURL1B, NOL4L, NUAK1, NUP210, OCSTAMP, OSER1, PALMD, PBXIP1, PDP1, PDP2, PHF23, PHOX2A, PINK1, PLAUR, PLEC, PLK2, PLXNA1, PPARGC1B, PPRC1, PRICKLE1, PROCA1, PTPRU, PTS, RAB11FIP5, RAB20, RABGGTB, RAPGEF5, RBM12, RBM12B, RBM48, RBMXL1, RETREG3, RFXAP, RGS4, RNASEL, RND1, RNF217, RNF43, RUNDC1, RUSC2, S1PR5, SAMTOR, SDHAF2, SELENOP, SEMA6B, SERTAD3, SLC16A6, SLC25A34, SLC35G1, SLITRK1, SLITRK5, SLU7, SMG9, SORCS2, SOSTDC1, SOWAHC, SOX21, SPACA6, SPRED3, SPRTN, SSUH2, SUN2, SYDE2, SYTL1, TAF5L, TEFM, TEX30, TGIF1, TIAM2, TIFA, TLR4, TMEM100, TMEM178A, TMEM200C, TMEM86A, TNFAIP3, TNFRSF11B, TNFRSF21, TRIM32, TRIM47, TRPV3, TTC9, ULK1, WDR97, WSB2, ZBTB2, ZBTB38, ZHX1, ZMYND10, ZNF124, ZNF345, ZNF425, ZNF484, ZNF583, ZNF649
Column: ACEL-19-e13226-s014.xlsx-Sheet1-Ryk-independent_FOXO3_targets
Caption: F3T‐INs lost or gained in HD NSCs with no effect of Ryk silencing (Table **S4**)  Click here for additional data file

Genes (84): ALKAL2, AOPEP, ATOH8, BCL3, CALCRL, CAVIN1, CDKN2AIP, CHST4, CIART, CRB2, CX3CL1, DDIT4, DNAJB5, EN1, EVA1A, EXO5, FAM110B, FASN, FBXO33, FLNA, FOXB1, FOXJ1, GABRE, GNB3, GPR3, HBP1, HCCS, HECA, HSPG2, JMY, KDM4B, LIAT1, LLPH, LRRTM1, MCHR1, MRPS17, MTHFD2, MXD1, MXI1, MYLIP, NAB2, NBR1, NCOR2, NOP2, NSDHL, NUP210, NXT1, OTUD1, PINK1, PKDCC, PLAUR, PLEKHO1, PLXNA1, PTPRU, PTS, PXDC1, RAB33A, RASL11B, RNF103, S1PR5, SAMTOR, SDHAF2, SELENOP, SEMA6B, SERTAD3, SKIDA1, SORCS2, SPACA6, SRP19, SSUH2, SYBU, SYDE1, TAGLN3, TEFM, TEX30, TMEM100, TMEM178A, TRIM47, ULBP1, WDR97, YARS2, YPEL2, ZMYND10, ZNF48
Column: ACEL-19-e13226-s012.xlsx-F3Ts_lost_upon_Ryk_silencing-Unnamed_0
Caption: F3T‐INs in HD cells, 190 were not present in C116 cells (Figure 2a,c, Figure **S2**)  Click here for additional data file

Genes (160): ACKR3, AHDC1, AMER1, ANKZF1, APLNR, APOL6, ARHGAP29, ARSJ, B3GNT5, BAHD1, BCAR1, BEND3, CCDC177, CCDC28A, CGN, CHIC2, CHST3, CIRBP, CIRSR, CMPK2, COA7, CREB3L4, CSF1, CSKMT, CXCL5, DCLRE1B, DDIT4L, DEPP1, DIRAS2, DUSP7, EIF1, EIF4EBP1, EPHA2, ETS2, EXOSC5, F2RL1, F3, FBXO32, FGF18, FGF2, FLRT3, FYCO1, GADD45B, GCNA, GDF15, GRHL1, GRIN2B, HAS3, HLA-E, IER5, IFIT5, ING4, JCAD, JUN, KBTBD4, KBTBD8, KCNF1, KCNJ16, KCNJ2, KLF16, LATS2, LIG4, LONRF1, LRATD1, LRATD2, LRRC4, LSMEM1, LZTS1, MALT1, MAP3K9, MAT2A, MCPH1, MCTS2, MTF2, MYCN, N4BP3, NEURL1B, NOL4L, NUAK1, OCSTAMP, OSER1, PALMD, PBXIP1, PDP1, PDP2, PER2, PHOX2A, PIM2, PKP2, PLEKHF1, PLK2, PPARGC1B, PPP1R15A, PRICKLE1, PROCA1, RAB11FIP5, RABGGTB, RAPGEF5, RASSF2, RBM12, RBM12B, RBM48, RBMXL1, RETREG3, RFXAP, RGMA, RNASEL, RND1, RNF217, RNF43, RNFT2, RSPH9, RTN4R, RUNDC1, RUSC2, SERTAD1, SLC16A6, SLC25A34, SLC35G1, SLITRK1, SLITRK5, SLU7, SMG9, SOSTDC1, SOWAHC, SOX21, SPRED3, SPRTN, STARD5, SYDE2, SYF2, TACC1, TAF5L, TGIF1, TIAM2, TIFA, TIGD4, TLR4, TMCC3, TMEM200C, TMEM86A, TNFAIP3, TNFRSF11B, TNFRSF21, TRIM32, TRPV3, WSB2, ZBTB2, ZBTB38, ZBTB7B, ZFP36, ZFP64, ZHX1, ZMYM6, ZNF124, ZNF212, ZNF345, ZNF484, ZNF649, ZNF774
Column: ACEL-19-e13226-s012.xlsx-F3Ts_gained_in_HD_Cells-Unnamed_0
Caption: F3T‐INs in HD cells, 190 were not present in C116 cells (Figure 2a,c, Figure **S2**)  Click here for additional data file

Genes (80): ADAMTS1, AKAP5, ALKAL2, AMER2, AMOTL2, ANKRD1, APLN, ARID5A, BCL6, BMF, BTG1, CAVIN2, CCL2, CCNG2, CHAC1, CIART, CLCF1, COQ8A, CREBRF, CX3CL1, DACT2, DDIT4, DHRS2, EGR1, FAM110C, FBXO33, FJX1, FOS, FOXJ1, FRAT1, FRAT2, GPR146, GPR3, H2BC5, HBP1, HECA, HS3ST1, ID1, IRS2, JUNB, KCNJ8, KLHL24, LIF, MCHR1, MSMO1, MXD1, NAB2, NACC2, OTUD1, P2RY6, PDE4B, PIK3IP1, PIM1, PKDCC, PNRC1, PXDC1, RGS3, RND3, RNF103, RNF152, S1PR1, SAT1, SKIDA1, SLC25A32, SLC25A53, SMOX, SYBU, SYDE1, TBX10, TENT5A, THBS1, TSC22D3, TXNIP, UBALD2, URB2, UTP15, YPEL2, ZNF202, ZNF460, ZNF488
Column: ACEL-19-e13226-s012.xlsx-F3Ts_conserved_in_HD_cells-Unnamed_0
Caption: F3T‐INs in HD cells, 190 were not present in C116 cells (Figure 2a,c, Figure **S2**)  Click here for additional data file

Genes (105): ABTB1, APLNR, APOL6, ATOH8, B3GALT2, BCAR1, BCL2L11, BCL3, BEND3, CALCRL, CASS4, CCDC160, CCDC181, CCN2, CDC25A, CDKN2AIP, CGN, CHIC2, CHMP1B, CHST3, CIRSR, CSKMT, CXCL5, DEPP1, DNAJB5, DNTTIP2, EN1, ETS2, EVA1A, EXO5, EXOSC5, F2RL1, FYCO1, GADD45B, GDF15, GRHL1, GRIN2B, IDI1, JMY, KBTBD4, KCNF1, KLF16, LIAT1, LLPH, LONRF1, LTV1, MAP3K9, MCTS2, MMACHC, MRC2, MTHFD2, MXI1, NATD1, NBR1, NOP2, NSDHL, NXT1, PAK1IP1, PER2, PIM2, PKP2, PLEKHF1, PLEKHO1, PPP1R15A, PTX3, RAB33A, RASL11B, RASSF2, RGCC, RGMA, RNFT2, RSPH9, RTN4R, SERTAD1, SLC1A4, SLC1A5, SLC6A9, SPRYD7, SRP19, STARD5, SYF2, TACC1, TAGLN3, TCIM, TIGD4, TM4SF18, TMCC3, TRMT5, TRMT6, TSHZ1, TUBD1, TUNAR, TYW2, ULBP1, UTP3, YARS2, ZBTB7B, ZFP36, ZFP64, ZMYM6, ZNF114, ZNF212, ZNF48, ZNF774, ZNF883
Column: ACEL-19-e13226-s015.xlsx-Sheet1-Ryk-dependent_FOXO3_targets
Caption: protein autoubiquitination (GOBP: p = 1.88 10−05). Finally, Ryk‐dependent F3T‐INs in HD NSCs (Table **S5**)  Click here for additional data file

Paper: PMC7681055
